Paper: PMC11541570 (part 4 of 6)
Gene lists read by software from the paper's tables and supplementary files (Rummagene). Names were converted to human gene symbols, whatever the organism studied; row order is not kept.

Column: 12276_2024_1289_MOESM5_ESM.xlsx-stad_tumor-Unnamed_0
Genes (235): TVP23A MRPL33 CLCN3 KIF21B NUDT1 LYNX1 IFT20 SGSH EGLN3 RBPJL ZNF710 VPS13A SLC6A15 RUVBL2 CCDC57 TASOR RMP64 MINDY1 GLS RBPMS KIAA1217 EPB41L4B ANXA13 AMD1 PTOV1 ALG11 ATP5MG RPS24 ANTKMT SEMA4D RPL36A UQCC5 TXNL4B SYTL4 EIF4A2 DHRS12 RNF166 CUTA ZDHHC6 IL17RE SNX12 PDLIM7 NDUFA3 IL17D PRR15 NDUFAB1 KIAA2012 USP31 PLEKHG2 STAT6 PHF19 ADAMTS18 PHF14 CRELD1 CFI UMPS ACTL6B SEPTIN8 SERHL2 TCAIM RIC1 DHRS4 SLC35A2 PCMTD1 ATP5MF ZDHHC24 KCNAB2 CDH9 TPM2 COX7C CPLX1 ORAI3 ZNF318 BRF1 PALM2AKAP2 NDUFAF2 ECE2 CHRNA3 FAM241B ZNF765 TOR3A CHRNA4 SHE IKBIP SCARA3 IL4R FPGT-TNNI3K PRSS1 H2AZ2 DRAP1 GTF2IRD2B SLC35F5 PREP MAN2B2 RAVER2 ZNHIT3 WDR90 NDUFV2 DYNLRB1 VPS8 EDF1 ABHD14A COL10A1 ZNF525 BMP1 ARHGEF39 SHD WNK2 DIO2 TRIM65 SLC39A3 C12orf76 TNFSF13 MRPL43 ABCA2 TMEM120A RERE COX7A2 ESAM LEPROTL1 MSR1 DOLPP1 BCAM GNAI2 PCTP CCNG2 TMEM223 DNPH1 MED11 LAMP2 ZDHHC8 OMA1 NUDT16L1 BCL9 PPP3CB TAB1 EXD3 LRRFIP1 ADIRF SAMD9 ZNF771 CPT1B RPS17 WDR62 VPS13B CD47 NTPCR VAMP2 TAF7 MRPL12 MIGA2 CLDND2 CHRNA5 MASP2 SLC24A5 KLC1 SULT4A1 STOML2 VAC14 ISCU PCMTD2 WDR11 CSNK1D WIPF3 OBSL1 C5orf46 NDUFB5 SSPN TBC1D17 DBF4B INAVA RNF144A NFIA SLC6A7 PSMG4 APOC2 RPL11 USP9X ABHD14B GTF2IRD2 PRRT2 RNF34 SPIDR RPL26 ITGB4 SCLT1 ANKRD42 KDM2B TOP3B TNFAIP8 KLHL17 SCO2 ABCC8 C2orf15 CALCOCO1 EXOSC10 SEPTIN10 SLC37A3 NEK2 MED21 RNASEL GFRA4 MORN1 RAD50 SLC6A16 EOLA2 PSMB5 DTNA ATP2A2 DCBLD1 PHYKPL ARPC5 RCC1L MAP3K12 ZBTB25 ZNF169 RPL28 NCAPG SIPA1L3 HDAC9 AAGAB CCDC40 CEP68 PPIE RFC3 GPRC5D SPTB GGCT ARL17A CLEC16A CCDC150 MROH1 PABPC1L CDH23 POLR1C

Column: 12276_2024_1289_MOESM5_ESM.xlsx-stad_normal-Unnamed_0
Genes (1032): INPP4A NSDHL SDC2 CCDC51 SLC25A13 SMARCD2 LSP1 ACP1 MMD KLK11 WAC TGFBR1 DYRK3 ARL6IP1 MICU2 IPO11 GNPTG RAB5C VCP UGP2 CAAP1 UBE2D4 TCF3 CCN4 LRRC31 COL12A1 GRK6 THAP5 GNB1 PTMA PPP2R5B MAP3K2 TUBA1A EIF2B5 CORO7 P2RX7 NPHP4 EPDR1 KCTD21 SEPTIN4 CYRIA CAD CMIP RRN3 EAF1 FBN2 BAX GIMAP6 WIZ PIAS3 NOSTRIN ATAD2B AKTIP LPL NCBP1 EEF1AKMT3 CCT5 RIC8A SLC67A2 KLF6 BCL9L TRAF4 PDP1 UBE2Q2 GOLT1B PIGV ACTR3 RHNO1 IFT81 HAPLN3 VARS2 ERMP1 MPP1 SLC7A6 MEST FOS TSPAN6 RNF44 LTBR RORA FBXO46 PEX19 RREB1 PRKG1 NUP58 SEPHS1 FIZ1 ABHD4 GPI NT5C3A COPB1 SMIM14 ARF3 PKN1 PDGFRA BCAP31 ITGA6 MIB2 DMTN ZFP62 ATP6V0D2 JADE3 KEAP1 SUN3 APOL2 SEL1L OCIAD1 ZKSCAN1 SGTA PKM SC5D CDH11 ZNF148 P3H4 KLHL24 SNX15 SUPT5H USP30 RPA1 SIGLEC11 HADHB ZNF12 SHROOM1 SLC66A3 HMOX2 PYM1 PAQR8 SERPINH1 DOHH BTBD3 SIPA1 FRS2 PRNP DNASE2 MSN SLC30A5 ZNF26 KDM6B FAM76B MND1 UBE2G2 RAB3IP TUT1 CNPPD1 FHL1 ITGB1 PEX2 VPS9D1 SHKBP1 COPZ1 GTF2H3 GNAI1 DYNC1LI2 CDK1 FBXW11 SLC39A10 DSN1 SNF8 TEAD3 LRRC8D ALDH1A3 JOSD1 HSPA9 PLOD1 NUCB1 HOXC10 CNOT12 GAPVD1 AP4B1 SAMD10 MT2A ACVR1 HENMT1 SLC39A5 INPP1 CAPZB ITGA4 TRA2B KDM2A SAP30BP CDC50A NCBP2 STRA6 TBC1D10A ZYG11B ADPGK PGD SEC22C RAB27A RFC5 RAB40C SRPK2 ASCC2 FBXL3 SDS FDFT1 UCP2 RBM14 INTS8 EME1 DUSP12 SLC25A22 CLCN4 CDC37L1 G2E3 ADGRG6 RWDD4 PNPLA6 LAMP3 ADAMTS12 IL1B ADCY7 RHBDF1 CLDN12 MXD1 ZNF620 PNPT1 TRPV2 ACSBG1 BZW2 SERTAD3 SLC52A2 ERCC5 VGLL4 PLOD2 YY1 MARCHF8 CLK1 CXXC5 TNFRSF12A PUDP MRPS7 FBLN2 GEMIN2 LAMB1 COL4A1 ERCC6 HCFC1R1 IL6R ZBTB9 ARHGAP1 BTBD1 COL11A1 BTBD6 DNAJC2 MGST2 PLEKHA2 GPN1 ARL2BP KCTD20 RECQL NDUFV1 DHRS3 HS2ST1 GOLGA4 SWT1 MIOS SLC15A2 HAUS7 MRPL10 PTPRK CASP6 NCOA7 ANXA3 KDSR VRK2 KHK PDE4B DDR1 LAMA4 HOXA10 WDR5 TECR SNRPF SMAD3 ADAP2 MAGEA6 CIBAR1 B3GNT3 OSBPL5 UBE3A CHMP2B CSTF2 FAM220A ZDHHC16 ACBD5 KRT17 P4HA2 C4orf33 MRPL15 NARS1 CHD4 ZNF254 PLS3 PAM MDFIC NOL3 ARL6IP6 ZNF555 TTC39A AMOTL2 ZSCAN5A KALRN PRIM1 CHEK1 MDH1 TMX2 LYPLA2 ETNK1 PIP4K2C ATF5 KANSL2 HSPD1 FRY YIPF1 NAGPA FAH AKAP1 NRBF2 APBA2 ZW10 VDR SOCS6 WNT7B GNL3 XPC FCGRT DDB1 ORAI2 CRYBG2 SURF4 NEK7 JKAMP NQO2 AFAP1L2 TUBB3 ORC6 CCNB2 LRWD1 SYT13 LAIR2 GDAP1 KLF7 PPDPFL CEP57L1 TMC6 KIAA0232 LNX1 CNIH1 CAV2 ZNF800 IGF2BP3 ZNF778 ENTR1 TDRD6 TWF1 UPRT ADAMTS9 ZNF16 PELI3 NOAZFP SH3BP4 JRK MRPL51 RHOH PSAP TAOK1 HIF3A AMPD3 CDC25C FATE1 MTHFD1L SLC7A7 SRGAP2 SLC25A3 ST6GAL1 VPS4B TRIM32 ZSCAN31 SLC61A1 SAMD8 PTPN6 ZNF672 DNAJC14 A2M CRYBB3 CDC123 TRAF2 SHLD2 TMEM9 HIPK3 SNAPC3 KLF13 JMJD8 MET STX4 PRKRA SEMA3A RAD54B PRKCG CACNA2D3 ITGA9 OSBPL8 RRP12 SYNPO2L TCF4 MMS19 NFAM1 WASHC3 RHOA SAMD9L PDCD10 PHF23 COMMD9 HSPBP1 INSIG1 PWP1 CAPN1 CAPN15 TUBA1B PPM1D PEX5 RBM38 CD86 RUSC1 PPP1R37 PABPC1 HMG20A SEC23A MAEA CUL5 CDC37 TRIP12 RNF146 PEX7 NSD2 FCMR RAB27B NUP43 CCNE1 TMEM106C UTP15 SLC35C1 CNP OXTR PEX3 PRAME UBA3 SLBP WDR82 MID2 NONO TBC1D5 GTPBP8 STAG2 ADGRG5 CASTOR1 PDPN IRAK1BP1 JADE2 KMT2C GAB2 TBC1D23 NIPA2 PFN1 FAM53B ZBED8L ARAP2 INTS11 TOB2 FAM156A RUMY1 ABL2 BCS1L EHBP1L1 LIMS1 NUDT22 SEMA3B CMTR2 ZNF362 LSM4 PNKD KCNS3 PPP1R12A UBA52 CDIPT SEPTIN9 ZNF282 PBK CCR7 TMEM151B PTGES2 SLC15A3 RPL17-C18orf32 EIF4A3 IQCE NUBPL SPP1 ATP5F1A HARS1 TRAM1 COL1A1 MALT1 FBXO8 GNPAT RHEB DUT MCM5 SMARCA2 SEC23B AIRIM TMBIM1 PFKFB3 CYTH2 GRPEL2 CLIC2 SPOP PUF60 HERC3 PAX5 CTLA4 EIF4G3 SLC66A2 RUMY3 GCAT PTS HSPA8 BRD3 NAP1L4 HLA-DPA1 TBC1D22A STRAP ENTPD6 SPCS2 DKK3 INTS14 ST8SIA4 CASP7 LOXL2 IL1R1 ZNF420 ARHGAP30 LRRC57 CFAP144 NABP2 RUNDC1 SLC9A6 SNRPA1 PDE6D CFH NFKB2 ATP6V0D1 LRPAP1 TINF2 PTPN7 RETREG3 COPS8 HACL2 GSE1 TRIM39 COQ5 CHST13 EFR3A TM7SF3 RBM12B SF3B2 UXS1 F2RL1 DGCR2 UBE2D2 SPATS2 UFD1 THOC5 PEX5L PHACTR2 MAGEA11 FAM53C OPTN STOML1 SPRY4 AP5S1 ERBB3 LPIN2 RACK1 GINS2 NR1H3 EML5 KDM8 SLC4A2 TMED4 BCL2L1 LSM14A NRP2 SEMA4F ALG3 IDE GRAMD4 ZNF688 TMEM62 CAPN5 RPSA PLA2G15 FNDC3B SLAMF7 PHYH GATA4 SBNO2 TMUB1 ORMDL3 PSMD6 DDX5 ZNF267 CCDC77 C11orf58 DHX30 NT5E LGALS8 CDH2 PKP3 TRAF3IP3 ARHGEF2 SGK3 ZYX CPSF7 PPP4R1 CORO1C TNFRSF1B TOP1MT OSBPL3 IPO7 TDG DYRK2 TEX264 RAF1 FANCA PTP4A3 TRIM35 PBRM1 HMOX1 MSRB1 DOCK8 ZER1 PMEL MTFR2 TPR XPO5 IDS KLHDC10 RAB31 IL4I1 CLASP2 CDC45 PRICKLE1 DNM2 USP11 PDLIM4 ZBED5 C4BPB YBX1 EVA1A UBA1 SRSF3 RTF2 TGM2 NUP50 SEMA7A RNF20 CXCL6 IL10RB CFB MMP3 ACTG2 EARS2 DOK2 PBX3 POGK MMP14 MAGEA2 DAPK3 CEMIP ACAA2 SNX4 GPATCH4 GAA TRIB3 MAFK PANK3 PSEN1 MPST DHX32 NABP1 RAI14 AMOTL1 DNAJB1 ZNF23 DDX50 ZFP36 OLR1 NCEH1 MORF4L1 ADAMTS2 PAFAH1B3 ZNF24 POF1B B4GALT7 PXYLP1 PDGFRB GALNS ST6GALNAC6 METTL5 MFAP3 TMCC3 PIKFYVE RFWD3 KIF22 ZNF707 ATP6AP2 GTF2F1 NFYB PRMT1 PIF1 DALRD3 SCAMP1 TAC4 UGGT2 CXCL12 CAP1 NACC1 NECAP2 LARP4 KAT5 PLD3 CTHRC1 GOLPH3 WRAP73 TROAP NMNAT3 TBCB CDKN2B JAZF1 TTPAL CD72 DTD1 PEAR1 IFT27 MLF2 AMPD2 CPNE3 HTATSF1 POLR3D PON2 ZNF160 LYRM7 SLC60A1 NDFIP2 ENO1 MGAT1 TSEN15 TXN2 XRCC5 ZNF816 ARRB2 MMP13 TRIP10 MCAT RAB43 YY1AP1 KCNK16 HEPH LMO7 ANXA11 RFFL KCTD1 NDUFS2 SLC37A1 SRSF2 POMK SLFN11 SPDL1 UGT8 CTIF MAP4K3 UBE2F THBS1 APOBEC3F NCAPD3 UBE2E3 WDR45 NUP155 LDB2 DNAJB2 AP5M1 PPA1 CA2 GPN3 GLTP MCM7 E2F7 AARSD1 MBNL1 CRB3 TRPM2 RAD21 EPB41L2 CDK2AP1 IL2RB RARRES1 PODNL1 PRPSAP1 ADAMDEC1 TRMO WDCP SDHC TIMCC PTBP3 CCAR2 RCC1 TMEM184B TRIM29 CD40 DLC1 TBPL2 SYDE1 DGAT1 GBP5 MRPL2 ST6GALNAC4 SERPING1 CIPC LRRC20 HEBP2 PLEKHM1 PAPOLA CAST PTPRO MAP3K20 PRORP SPNS1 FHIP2B CDC42EP4 FCSK SPARCL1 KCNG4 DRG1 TMEM33 CHST12 NAALAD2 TRIM36 MMP11 SULF2 CPOX TXNDC15 PRRG2 HSPA4L ANKRD11 RTL10 ASS1 FANCB MAP3K7CL G3BP1 SPON2 CIAPIN1 NAP1L1 TRIM23 EML1 DLGAP4 FPGT NCSTN SMCO4 NRCAM CSGALNACT1 HAGHL PDLIM2 CD9 ZNF749 STARD7 IDH1 TMED1 MCOLN2 YIF1B VTI1B FECH ZNF776 CDK9 FURIN RINL CASP9 KCTD15 QRICH1 TMEM168 AOC3 CYRIB SYS1 SNX8 MARVELD3 UBE2Z RNF128 ERBB2 LBR NTM NDUFA5 SPZ1 STAT5B BZW1 DFFB DDX47 TTK HYAL2 ATP6V1A PAFAH2 SART1 LIF LRRC1 SNX2 HTRA3 ANKMY1 MKRN1 DNASE1L1 P4HTM FKRP CDH5 DNAAF3 PDCD6IP ASF1B BCL10 CAPRIN2 SRP9 SERP1 UNC5A ATP1B3 HSDL1 SRPRB PACRGL VRTN DNAJB5 SEC24D LASP1 POC1B ACTB G3BP2 WBP1 CACNB1 COPS4 SELENOT SUN2 CYYR1 ARPC3 ADIPOR1 RAP1A TMEM116 DPP3 PACSIN3 MEMO1 RARB NASP NFKBIE DNMT3A SLC25A15 MED7 MTFR1L SP2 LYPLA1 BOP1 TLX1 ALG6 DCTD ETF1 FERMT2 PLIN3 NT5C2 RAD18 THAP12 UBE2D3 CD46 ARPC1B SVIL METTL18 ARK2N PLPP1 TRIM2 FOXRED1 ZMYM3 UBE2G1 LRRFIP2 MRPL16 ABHD2 VWA1 GAL3ST4 TMEM219 ELF3 WHRN SLC25A45 KCNJ8 GALNT11 LZTS2 COL6A2 BUB1 PPP2R2A CACFD1 HAUS1 PLEKHA1 RPS6KB2 SERF2 TPM4 STAMBP NFATC2 MTIF2 ABCE1 PTPRF RND3 UIMC1 PRG4 MUC12 TMEM67 NGDN TLK2 LARP4B MITF CHCHD3 DMAC2L SLAIN2 KLHL18 CCNE2 SLC35H1 STX12 RNF114 ABHD6 LGALS2 PPID RAD54L VAMP1 TTC27

Column: 12276_2024_1289_MOESM5_ESM.xlsx-thca_tumor-Unnamed_0
Genes (232): AQP12B MTHFD1 UBA52 LAGE3 STARD5 PLEKHG4B CIAO2A TMEM8B EEF1AKMT3 SLC6A9 THG1L PSMG4 BOC SLC35E4 TSEN34 ZNF549 NUTM2D RNLS SYNE2 TAB1 PPP5C DIPK2B MARCHF10 SP110 NDUFA13 ZFAND2A RPL31 HDAC9 PREPL HYDIN ESPN URI1 YIPF4 SLIRP NPC2 PLCG1 FCGR1A BEAN1 CHPT1 TMEM177 SSPN GNPTAB PFDN6 CLK3 ZNF66 LYST CFAP221 CD47 PHF19 LIAT1 GALC GTPBP1 BRSK2 RPL15 TP53AIP1 SRRM2 C1RL DNAJB6 FBLN1 DECR1 UQCRB KCTD17 NTRK3 CRADD AKT3 BCCIP HGF FAM20A CAMLG GLT8D1 TRDN IL17D BLOC1S1 CFAP43 L3MBTL1 CEACAM1 ATXN7L1 CALM1 GTF3C2 LIPE MBD5 RAD23B ZFP28 MIA3 DRAM1 PARP8 MEAF6 UTP6 MSR1 PLEKHA7 CLEC16A TMEM184C INTS3 KLHL27 LDB3 NUTM2B DOCK11 SPTBN4 VAPB ZNF217 GPNMB TSHR CEP44 ANAPC15 ZNF480 COX7A2L CRACR2A POLR1C SLC35E2B ASB1 PARP12 ESR1 PCMTD2 SRSF10 ZNF414 PRSS1 TMED3 RAB3GAP1 ENTPD4 OBSL1 UBIAD1 NDUFC2 RFX7 CUTA SNX12 CPSF1 NDUFA11 RNASEH2C MRPL37 PARP11 ATP6V1D PLA2G4F BCAS4 TTC14 INTU STX18 SUN1 THOC3 ZXDC MAG LYRM4 SLC6A15 KCNMA1 VASH1 FBXW10B FBXO42 GSTM3 GNB1L CCDC97 MRPL54 CKLF MTREX DENND5B CCNK CFAP61 ZNF226 NMD3 GRHL3 FAM187A TRMT9B RASSF8 MXD3 INO80C DDC ANTXR1 PCSK7 ACSM5 CFAP46 ACACA SYNPO2 ZNF677 MSRB2 SLC24A1 ITSN1 ACBD4 ARPIN ATP2A1 DIS3L2 ELOVL5 BCKDHA RUVBL2 ARMC9 NBPF14 MRPL11 LAMP2 ADCY1 ATP2A2 PNPLA4 ZNF438 S100A2 TERB2 C19orf47 KIAA1217 VCF2 PMP2 MRPS14 TAX1BP1 NIT1 UMPS ZNF573 GPS2 ISCA2 ZNF263 LARGE1 PIH1D2 SAP18 ESS2 RNF103-CHMP3 METRN CASZ1 YJEFN3 SLC16A3 MPRIP TMEM53 MESD COA3 PACSIN2 EDNRB GTF2IRD2 NOVA2 POLD4 AP1M1 SERPINB3 DNAAF4 TCAIM WSCD1 NUP98 ZNF517 AMDHD2 SLC44A1 SPEG PCLO

Column: 12276_2024_1289_MOESM5_ESM.xlsx-thca_normal-Unnamed_0
Genes (1131): CHMP4A PPARGC1A AGPAT5 SLC6A6 MT2A GALNTL6 TRAK2 FBXL5 DUSP16 SPI1 TMEM9B RALA METAP2 ZFYVE28 MAGI3 TRMO ABTB1 CCDC88C EWSR1 SIGLEC11 DDX50 MGAT4A ECPAS BBS4 TCF3 ARMC10 STARD13 RAPGEF5 NR2C2AP CTNNA1 ZNF213 NR3C1 C21orf91 PRKCH FUZ QPCTL KLHL28 ATAD3A MVD SIX4 COX10 ZFTRAF1 RCAN1 MX2 H3-3A SPINT1 COL11A1 TNFSF13 LHPP TFAM B4GALNT3 NFATC2 CEP120 NAP1L4 CLUH KIAA1958 FKTN SHKBP1 FIBCD1 FOSB PYM1 SPIRE1 DPF2 RELCH DNAJC14 HELZ RNF167 CCNB2 SYVN1 ANKRD27 TMEM33 SH2D4A ICAM5 PGAP3 SHARPIN CRACDL BLZF1 MAP1S CMTM4 YWHAZ MEF2D STMN2 CCDC117 PRNP GPD1L NDUFA5 POC1B ZC3H14 PRKRA RTF1 LPAR1 CHMP2A SLC25A3 CGA LRRTM4 STX2 RBM23 UBR7 RINL TJAP1 CNST CTTNBP2NL METAP1 CRAT PSG8 KBTBD8 RHEB PRKCZ DIO2 NKX2-1 ARRB2 CMTM7 RASD1 KLHDC8A ETV5 IGSF1 NPEPL1 CACUL1 ACYP1 COL6A2 EPDR1 NIPA1 GRB7 PTPRC EXPH5 SNX6 CDC37 PSG6 RABEP2 HTATSF1 XPC MAPK15 ABHD10 HLA-DMA GPN3 SERPINH1 RPL18A NDUFAF7 ITGA5 SH3GL1 TOP1MT ARMCX3 HSPD1 NLK GPER1 SLC25A23 ZBTB3 ABCE1 ANO8 CEP126 SCAMP4 TRPC1 PIKFYVE NEK7 DBN1 CHPF2 AASDHPPT ZNF672 KDM3B ETV3 PTPRS WDR5 ZBTB11 IFT54 DLST N4BP2L2 TAB2 ATXN7 PHF11 MAEA KLK11 PNPLA8 ZNF827 MTMR1 EDEM1 ZFPL1 YIPF1 SPSB2 BBOX1 IFI16 ZYG11B SLC25A22 GALNT7 ATG3 SREK1 GTPBP4 PIH1D1 TBP PCBP4 PDCD6IP ACTL6A ARRDC1 RREB1 GOLGA2 CEP55 EIF1 CNN2 PDK2 FZD6 ARHGAP42 LARP4 ZNF148 GNL3 SRP9 TJP1 PARN BMPR1A RNF216 SLC39A13 CMPK1 AKNA ZMYND8 NSRP1 ZNF746 MPI MSL2 CYFIP2 KIF13B UBE2H CCND1 CTBP1 TULP4 GGPS1 PLXNB2 TCTN3 NIPSNAP2 PLOD3 TOR1AIP2 AKIP1 NRBP1 SNX10 IMPDH2 INPP5K TIPARP DAB2IP PALS1 PRMT2IP ANXA1 YWHAQ FADS6 TTC22 SLC35H1 MTHFD1L COPB1 FIZ1 STK3 QSOX2 KATNBL1 HDAC11 SNX13 CPSF3 CSRNP2 POLR1D SKA3 MPHOSPH10 CHST10 SLC43A2 FAM107A SEH1L IFT122 PNPLA5 ST3GAL5 PPFIBP2 PTPMT1 PUM2 PYCR1 SETD3 ADGRB2 KCTD10 TRIP10 CBR4 TMPRSS11E WRAP73 CYRIB POGK LARP4B TRAPPC6B CTDSPL CACNB3 LGALS1 ADAMTS2 PARP9 BMAL1 FCSK USP22 RAB29 SPHK1 OXA1L CDIPT TOR2A CYB5R3 RNASEH1 GRM4 ARHGEF38 CERS4 PSEN1 NUP54 DLG1 TNFRSF19 PIP5K1C LIMS2 PAFAH1B3 TNS1 FAM53B MBD6 PIP4K2C CCAR2 RALBP1 AZIN2 CLK1 MMP11 WIPF1 AAK1 SMS DOCK5 SGTA FKBP1A GPR19 KLHL22 EFR3A FBXW11 FAM13B PCDHGC3 KPNB1 PPP1R12A PPP1R3F CCT2 LNPK HAPLN1 MANEA INTS4 EIF4B TNFAIP1 PLOD2 ATG4C UBE2I PLOD1 DDI2 MEMO1 RPS27 ABCC1 RBL2 STIM1 SMAGP FKBP5 PABIR2 MKNK2 JKAMP TMEM107 LRRC8E ODF2 PRDX1 ZNF160 ZNF439 METTL21A CTSF OCIAD1 JOSD1 RNF40 CPTP LTAP1 FAM167A CBR1 SEMA3B C2 ST3GAL1 DICER1 SEC31A GALNT1 TWF1 CBFB ARAP2 TBC1D14 PDLIM7 ANXA2 LTF PALM3 ORAI1 PCM1 SLC9A5 RNPEP KLHL14 GSTO1 MATCAP2 OIT3 SERTAD3 TSPYL2 LPCAT3 TRIB3 LMBR1 ST6GALNAC4 FYN TTYH3 RNF180 API5 AMY2B HCFC1R1 ZNF671 SRP54 TBC1D10A BCL2L12 UBE2L6 SUPT5H RNF123 FANCL MAST4 PCDH7 THBS1 HIP1 DCP1B PPIH KLF7 MAPK10 RPRD1A CNOT6L TRAF7 CTNNBL1 TMTC3 RECQL CMIP MED13 TMEM43 UBAP2 MTCL3 PMM2 ZDHHC5 ZDHHC17 ADIPOR1 GPCPD1 CYSLTR2 KRT17 ACAA2 JPH1 REXO4 BCL10 WIZ ETF1 TAOK2 PKM MYO1D SPATA2L UROD TTC17 GLI4 DBT ZYX LYPLA2 TTC38 TMC6 ACSF3 ABR MECOM USP38 CLK4 DOT1L MPZL3 SACK1G ANXA3 BRD3 ATP5F1B MACF1 PTPA CA7 CNP CDK12 SIAH1 TUBA1A CORO1A UNK CKAP2 MMRN2 GPX3 OTUD6B DRC2 GOSR1 TLR3 A2M SFPQ TNKS COPS3 KIF1C ISLR CHN2 PHC3 ENG CBY2 BSG YWHAH STK38L SPECC1 NPY1R BUD23 KMT5A RPUSD3 PHRF1 PSD3 IDO1 CSTF1 DNAJB14 DLGAP5 HDAC3 RHOA NFIC PRDM4 RALGPS2 SPTBN2 UBA1 PPP2R2A BARD1 MAN2C1 WDR1 SLC4A7 MYLK WDR44 CNOT8 APOA2 MTERF3 ZNF253 LDLRAD4 FURIN KLHL42 SEMA3C CLIP1 NARS1 ING2 RNF146 APRT ADAR TMEM205 UBA2 ACVR1B GPALPP1 PRKCSH WIPF2 OLAH CASK HNRNPK ZNF24 C2orf81 GABPB1 CAV2 DMKN TRIM32 SLC48A1 SLC66A3 UGDH SUN2 CDC14A RABEPK SNX2 SCYL2 ZNF346 TNFRSF1A COL14A1 NT5DC3 CCDC34 KCNAB1 EIF3C ALKBH8 TSC22D2 WDFY2 STON2 ASCC3 NTMT1 NADK DNAJA3 LOXL2 KRI1 MFSD2A EAF1 ECE1 PML BDH2 POLDIP3 LRCH3 VPS37B PRAF2 RHOQ MMP15 RUNX1 ATF2 SATB1 ELMOD3 ABCC10 PDE5A WDR82 IRF6 WASHC5 GRB2 SLC27A1 IKZF2 GTF2A1 ZMYND11 ZNF410 CORO1C OGFOD3 PRICKLE1 CAAP1 ENO1 SERPINB8 CPEB1 SLC12A2 ZDHHC9 MANBAL PPM1K TECPR2 GLIS3 STK36 TMEM120B ZNF691 AFAP1L2 RGL3 CCNI RAB5A PPP1R9A ALAD USP48 SMTN PMEPA1 MDP1 RSAD1 ERI3 ZNF580 COQ5 MGRN1 EXTL3 BLMH ORC6 SLC30A3 PTMS DHRS3 FXYD5 MAP3K21 MEX3C CD22 EAPP INSIG1 DPY19L4 NHSL2 TPM3 TMEM229B KCTD21 DYNLL1 LNX1 JADE2 BCL2L1 ALDH3B1 AP4E1 KCNG4 PUF60 GOLT1B SNX9 METTL15 SCFD2 ABLIM1 BUD31 DRC4 KLF13 CCDC186 TFDP1 MORF4L1 SORT1 ZNF606 THAP5 ABHD4 MLX MEN1 TPM4 GEMIN4 GNPAT SNX18 TLN2 ZNF566 BPTF SEL1L PRPF31 POLR2A IPO8 DTD1 SON RASEF RANBP6 SLFN5 PIP5K1A AFDN OPA3 HP1BP3 NIPA2 OSGIN2 SMPD2 EFR3B MBIP SLA DOK4 SLC35A4 CACNB1 SETDB1 SYBU RNF111 BCAP31 TEX9 ZNF607 CCDC66 ATAD2 LIF TRIM11 POPDC2 VCP ABL1 TTC39A LRP6 EPCAM TPD52L2 MTA1 NR1H2 TSTD2 HNRNPU DNAJC11 MITF SMURF2 TCHP CFAP97 MYD88 KDM5B PDK1 DNAJC24 CORO1B KIAA0930 SMARCAD1 TDO2 VDR SLC39A11 P2RX1 TGFBR1 EFEMP2 SRSF4 PTPRD DYNLRB1 PCSK6 LASP1 ESCO1 STAT3 COBLL1 UBE2Q2 MAP4K4 ASH1L NMT1 DENND4B MAP1LC3B FAM174B PRMT1 ATXN7L3 RAB11B RASSF3 AOPEP ZFHX2 STIP1 NACC1 MAPKAPK3 HMGCL ZER1 WAS IVD PTK2B TM4SF18 SNRPN AKT1 GRIK5 COL12A1 INTS14 C1QA RUNDC1 NGEF CDH5 BSCL2 TMEM250 GSDMD SIGLEC7 NCOA1 KIAA2013 CBX4 PEX6 PLCL1 SECISBP2 MEST YTHDC2 OSBP RPS6KA3 RABGEF1 KMT2D DHX33 FUT3 PNP THAP12 SAT1 STAM VPS18 MAPRE2 LUZP1 FBXO4 UBP1 GGNBP2 DNASE2 RCN2 GRIPAP1 GDAP1 ARHGAP36 PDE4B LARP1B SDCCAG8 KIAA0040 ZNF581 NCAPH RFFL VPS41 DAZAP2 TRIM35 FCHO1 KIF16B GJA5 SUPT6H MARVELD3 TCF25 ZNF418 EPHX2 FHIP2B KCTD13 POLR2K LAMC2 STRN4 SLC25A32 CANX RBP1 TOM1L1 ALK PITPNB KDM2A DDB2 MED27 MBTPS2 ERG BTBD1 RHBDD1 SIDT2 KNG1 NDUFAB1 BMF NPW CITED1 OXSR1 CAPS ASF1B TANK NABP2 KEAP1 PUDP RNASE11 TGM2 POLR3D PTBP1 EXOC6B DESI2 APPBP2 PRSS8 ARL6IP1 LYPD5 MAP7D1 RABGGTB KDM5A OCEL1 CABIN1 SIN3B DNASE1L1 RRN3 CDH6 DALRD3 MAD2L2 PYROXD1 TNRC6B ERBB2 CD82 TCEA1 PRKCD MROH6 HJURP LUC7L ZNF571 TADA3 ELF1 MYL12A TOGARAM1 UBE3B PALM PPAT MSANTD3 RNPC3 DEAF1 C2orf42 PTPRE ARMC1 CFH MZF1 GNAS BPNT2 CDC45 HNRNPA2B1 VWA5A SLC6A13 ERMP1 INAVA FBXO28 CCDC12 WBP11 ZNF267 KIAA0408 NTN4 LRP11 OPA1 URGCP EML5 PTBP3 GSDMA OSGIN1 CXCL12 SLC20A1 NAT14 SNX4 EPHX1 CREBRF DLGAP4 TCAF1 CAV1 ANXA7 WDR70 OSBPL3 GADD45B MXD4 VPS26B PYCR2 OGA FAM222B CLSTN3 PIK3R1 CRYBG2 TMEM267 HSP90AA1 EXOSC4 MTHFR SEC23B ADCY8 ERO1A CACNA1C TMX3 DMTN MAK16 INPP5J INPP5D NEIL2 PER3 KANSL1 SERPINA1 USP49 SPOCD1 LINGO1 IL36R FAAP100 KRT8 DAZAP1 RALGAPA1 SVIL ADD1 RPA1 BCAR1 HES6 EMC4 ATP1B3 STK24 ATP6V1A KLF6 ZBTB1 SPINDOC BMP8B INTS6 ANKIB1 ZNF644 PDCL3 TREM1 PLXNC1 TSC22D1 DHX30 TEAD3 PLEKHG3 USP13 CDK1 MARCHF2 EFEMP1 MOB3A SUMO1 ABI3 NAA25 ZNF350 POLB PLPP1 LRP12 PRKAB1 PRPF8 NUP43 SLC8B1 CFL1 ATE1 RASGRP3 CDK5RAP2 SLC25A25 CNOT12 CYBRD1 AVL9 ARHGAP1 KIAA1191 EMP3 PDCD11 EIF3B TMED1 SRGAP2 VPS4B DNAJA4 USP32 RTF2 MRPL27 TRIM3 TERF2IP PIP4K2A ARL1 SDC1 AIMP2 TRMT1 BZW1 ZNF570 ETS2 ZMIZ2 EPN2 FECH TMEM242 RIN3 BTBD3 HUWE1 ARMC7 WDR26 PPP6R1 PLEKHA5 COL4A1 RETREG3 ARID4A DHX16 FBXW7 BTN3A2 COTL1 COL4A2 SCNN1A BBS2 MKRN1 TPRA1 INTS8 ZNF444 GPATCH2 PIWIL4 KAT8 CBLB IDE TAPBP AGAP3 HSPBP1 PEX19 CAB39L MTCL2 NR1D2 METTL25B MSMO1 PRKACA NEIL3 KISS1R ZNF646 UBE2G1 CAPN1 RBM12 NXF1 RBM48 YBX3 MMP14 MAP3K13 IGFBP5 CTDSPL2 ZEB1 TMED4 KANK1 SV2A PEX12 SNX11 OBP2B GGA3 FBXL3 RIMS2 PPARD PSMC3 ANO10 MAP3K12 USP46 BRAT1 LSP1 IPO7 EIF4G2 SNTB2 FSTL4 FAM3C BRD4 TECR EIF5 CDK7 MYCL FBXO7 SLC25A38 SCAF1 TAF6 OSBPL9 ZC3H13 ANO1 MXRA7 CNNM2 DMD MMS19 HMGXB3 ZNF707

Column: 12276_2024_1289_MOESM6_ESM.xlsx-5_or_more_cancer-brca_tumor
Genes (20): ZNF599 PPIE WDR62 SPARC CAMTA1 RBCK1 DIXDC1 FLT1 COL10A1 PIK3C3 KAZN SBF2 KALRN MSR1 KLHL29 VCF2 PCDHGA2 HGF FAM187A PCLO

Column: 12276_2024_1289_MOESM6_ESM.xlsx-5_or_more_cancer-coad_tumor
Genes (15): CFLAR USP31 PLG FAM187A RBCK1 COL10A1 PREP CROT SPARC PPIE MSR1 DIXDC1 KALRN VCF2 ZNF578

Column: 12276_2024_1289_MOESM6_ESM.xlsx-5_or_more_cancer-hnsc_tumor
Genes (9): COL10A1 SKAP2 SPARC OBSCN KLHL29 ABI3BP PIK3C3 MSR1 PPIE

Column: 12276_2024_1289_MOESM6_ESM.xlsx-5_or_more_cancer-kirc_tumor
Genes (15): FAM187A MSR1 CFLAR VCF2 FLT1 PCLO EPHA6 CPT1B USP12 PREP ZNF790 HGF RNF19A LPAR2 DRC9

Column: 12276_2024_1289_MOESM6_ESM.xlsx-5_or_more_cancer-lihc_tumor
Genes (11): HGF RHOBTB2 PCDHGA1 AFAP1 HRH1 ZNF526 DYNC2I2 DIXDC1 MSR1 CFLAR FLT1

Column: 12276_2024_1289_MOESM6_ESM.xlsx-5_or_more_cancer-luad_tumor
Genes (15): ACSM2B PREP KALRN RBCK1 SPARC PPIE DIXDC1 PIK3C3 CFLAR KAZN SYTL4 CAMTA1 FAM187A KLHL29 VCF2

Column: 12276_2024_1289_MOESM6_ESM.xlsx-5_or_more_cancer-lusc_tumor
Genes (18): MSR1 PIK3C3 PPIE RBCK1 CFLAR SPARC CAMTA1 DIXDC1 PREP FAM187A USP31 KLHL29 ZNF578 KALRN HGF VCF2 CROT FSHR

Column: 12276_2024_1289_MOESM6_ESM.xlsx-5_or_more_cancer-prad_tumor
Genes (10): EPHA6 PCDHGA6 TMPRSS11D MSR1 CNKSR3 PIK3C3 RHOF OBSL1 PCLO KLHL29

Column: 12276_2024_1289_MOESM6_ESM.xlsx-5_or_more_cancer-stad_tumor
Genes (9): MSR1 CPT1B PREP PPIE COL10A1 SYTL4 OBSL1 ZNF169 FPGT-TNNI3K

Column: 12276_2024_1289_MOESM6_ESM.xlsx-5_or_more_cancer-thca_tumor
Genes (13): NTRK3 HGF SPEG L3MBTL1 FAM187A ACSM5 PCLO TSHR CRACR2A VCF2 ZFP28 PLEKHG4B MSR1

Column: 12276_2024_1289_MOESM6_ESM.xlsx-4_or_less_cancer-brca_tumor
Genes (33): SPTB NIT2 ZMYM2 PARD6G CAPN10 SLC4A8 ACOT11 TNC ARK2C ARHGAP26 KIF16B ATF7 OLFM2 MIA2 NLGN4Y AGAP1 RBCK1 RBM17 SLC2A13 ZNF385D STX3 SLC39A8 ZC3HAV1 SERPINF1 FOXK1 AMY1A ABLIM2 ZNF599 KAZN ECE2 CDC23 WDR62 CDH23

Column: 12276_2024_1289_MOESM6_ESM.xlsx-4_or_less_cancer-coad_tumor
Genes (57): HOOK2 CRBN KNDC1 LYN ERI3 SMAD6 ZC3HAV1 MAT2A SCTR ADNP TTLL2 COL28A1 ZCCHC2 VASH1 HECTD4 LARP6 PRKCA FGA SLC2A13 HACD3 GRIN2B GABRG3 IL33R AP1G2 NAT14 SLC13A3 RBCK1 LARS1 HSD11B2 SUPT16H EGLN3 DUSP11 SPTB ZDHHC3 ZFPM1 EPS8L1 BCAN DENND5B SEC24A MKKS TMEM8B FOXK1 STARD13 RNF17 NUDT1 PEX10 ACTL6B FMN1 CHMP2A SYNGR1 RPL3 GPATCH2 CTNNB1 TBC1D4 MMD2 ATP10B ECE2

Column: 12276_2024_1289_MOESM6_ESM.xlsx-4_or_less_cancer-hnsc_tumor
Genes (18): KDM6B SLC13A3 LARP6 PSMC1 SLC24A5 TNC CDH7 ZFYVE28 BBS12 EXOSC10 CHMP2A GNL2 SKAP2 RYR1 DENND5B MYO1B CTSC ADAMTS19

Column: 12276_2024_1289_MOESM6_ESM.xlsx-4_or_less_cancer-kirc_tumor
Genes (40): DNAH10 AP1G2 CDH18 SYNGR1 SLC35D2 JMJD1C PSMA7 DAAM2 TMEM8B ICAM5 TTC39C SLC17A3 THRA TSNARE1 ADAMTS19 RPL3 NOVA2 NTNG2 NHERF4 TMCC1 ARAP3 TSC22D3 BEND6 HOOK2 ANPEP SAT1 ST8SIA3 CTSC CAPG GNL2 SERPINF1 NEDD4L LRCH3 CYB5R3 UBXN4 DOCK10 CTNNB1 KHNYN TBPL1 UMODL1

Column: 12276_2024_1289_MOESM6_ESM.xlsx-4_or_less_cancer-lihc_tumor
Genes (25): CNN3 ABLIM2 MTMR3 LAMC1 RHOBTB2 ARHGAP45 ETV4 DGCR8 EDARADD ZNF536 ZNF446 ABCA6 ZNF526 PEX13 BPGM GPSM2 CBX5 FOXP4 DHX29 PIK3R3 HYAL3 DGKQ SERPINF1 ZBTB40 NUDT1

Column: 12276_2024_1289_MOESM6_ESM.xlsx-4_or_less_cancer-luad_tumor
Genes (46): IFT88 CSMD2 SLC2A13 COBL APOL3 KIF16B CD99L2 CREB1 NPIPA1 SP100 RBCK1 TRIM2 WDR62 RGS1 NRP1 RBM17 ZDHHC3 PACS1 STX3 ARPC4-TTLL3 TMEM8B ARL1 F8 MAT2A SLC39A8 NKAIN3 AGAP1 ZC3HAV1 GABRA1 ZMYM5 PDE5A ACOT11 ABCA3 ABCC4 TNS3 KHNYN NGEF MBLAC2 SLC25A16 FMN1 OLFM2 ABLIM2 NAT14 GRIN2B SUPT16H KAZN

Column: 12276_2024_1289_MOESM6_ESM.xlsx-4_or_less_cancer-lusc_tumor
Genes (97): RBCK1 SLC35D2 NAT14 WDR62 TMTC2 GPATCH2 DDX31 TNC EHHADH FMN1 BEND6 SUPT16H CSMD2 ARPC4-TTLL3 CDH23 DHX36 PRKCE ARL1 LGALS8 ABCA3 SLC39A8 GNL2 FRAS1 NRP1 ZFYVE28 ACOT11 CRBN SPTB CREB1 ZDHHC3 LRCH4 PTCHD4 CUL4A UGT1A1 PDE5A MYO1B DROSHA COL28A1 CHMP2A F8 LARP6 PTPN13 ABLIM2 CD99L2 TSPY1 RYR1 SGCB HYAL2 GRIN2B NPIPA1 ARK2C DLG1 SEC24A ORC4 SLC13A3 SPINK5 SPTLC1 CAPN1 WWP2 ZMYM5 RIPOR1 STX3 ANKRD36C IFT88 FOXK1 NIT2 SYNE3 MAT2A LARS1 AP1G2 ZC3H10 OLFM2 TNS1 TUT7 SP140L RPL3 MAST1 RNF141 TSPAN9 HOOK1 SLC25A16 DAPL1 COBL TUBGCP3 MKKS KAZN SCD5 PLIN2 CTSC RASGRP2 NUDT1 AGAP1 SOS2 ERI3 ZNF599 ELMO1 DENND5B

Column: 12276_2024_1289_MOESM6_ESM.xlsx-4_or_less_cancer-prad_tumor
Genes (9): SLC39A8 CACNA1D LARP6 ECE2 HECTD2 ARPC4-TTLL3 BTBD7 CAPS ZC3HAV1

Column: 12276_2024_1289_MOESM6_ESM.xlsx-4_or_less_cancer-stad_tumor
Genes (13): ANXA13 SPTB EGLN3 NUDT1 EXOSC10 WDR62 MASP2 CHRNA3 SLC24A5 CDH9 ACTL6B VPS13B ECE2

Column: 12276_2024_1289_MOESM6_ESM.xlsx-4_or_less_cancer-thca_tumor
Genes (10): RNF103-CHMP3 VASH1 NOVA2 ADCY1 DENND5B SERPINB3 MAG TMEM8B SLC24A1 LDB3

Column: 12276_2024_1289_MOESM6_ESM.xlsx-5_or_more_normal-brca_normal
Genes (43): EIF4G3 MAGEA2B COL6A2 TEAD3 TMED4 CAPN1 ACTL6A PLPP1 PTPRF PTP4A3 LNX1 MRGPRX4 MID2 EZH2 CHPF ST6GALNAC4 ADCY5 ADGRB2 TBC1D14 HTRA3 ADAMTS12 CREB3L4 PNKD HOXA7 NFKB2 DNAJC14 TRIM36 SEMA3A BAZ2B GOLGA4 UGT1A10 IVNS1ABP CEACAM5 DEGS1 CFH MSN SVIL MMP14 P4HTM PARVB DQX1 MAP3K20 RAD54B

Column: 12276_2024_1289_MOESM6_ESM.xlsx-5_or_more_normal-coad_normal
Genes (43): TBC1D14 ACVR1 TEAD3 MX2 NR2C2 TSKU ADAMTS12 RAP1A FADS1 WDR82 TRIM14 TMED4 COL6A2 TAGLN CHD4 CAPN2 RALGDS TRPM2 PTP4A3 SEMA3C SPRY4 LNX1 SPOP TRIM36 PNKD HTRA3 LTBP1 COL11A1 UGT1A6 MSN ATF5 KLHL28 DDX50 CFH UBE2O ZNF514 AGAP3 MMP14 RFWD3 TRAM1 ELF3 MAP3K20 FAM13B

Column: 12276_2024_1289_MOESM6_ESM.xlsx-5_or_more_normal-hnsc_normal
Genes (35): PTP4A3 ADAMTS12 WDR5 PNKD COL5A1 LAIR2 ZBTB11 KLHL28 POTEI COL6A2 MMP14 LRRC4B ADCY7 MFN2 F2 PHF10 SAMD11 NETO1 GOLGA4 TMED4 CTR9 PDGFRA TEAD3 ANO8 AFAP1L2 PTPRS SEMA3A HECW2 RAPGEF5 ACTN1 FADS1 TRIM36 TNS3 RAD54B G3BP2

Column: 12276_2024_1289_MOESM6_ESM.xlsx-5_or_more_normal-lihc_normal
Genes (32): RGL2 AKTIP NEDD4L COL6A2 CLMN MAGEA2B DGKD PIK3R1 COL4A2 ARHGEF5 RAD54B FN1 ST3GAL1 ADAMTS2 ARK2C TBC1D16 TJP1 GPR19 CLN8 CRYBG2 ATF5 VSIG1 AGAP1 CYB5R3 SPOP EIF4G3 DEGS1 GOLGA4 PECAM1 ADGRB2 CAPN11 UNC13C

Column: 12276_2024_1289_MOESM6_ESM.xlsx-5_or_more_normal-luad_normal
Genes (26): ADCY7 COL6A2 LNX1 ST6GALNAC4 CRYBA2 RGL2 SPRY4 NETO1 AGAP3 ZBTB7C DDX50 KLHL28 CFH BAZ2B RALB ADAMTS12 MMP14 PAK4 TMED4 CACNA1E MFN2 SLC25A13 LIMS1 DNAJC14 FADS6 USP32

Column: 12276_2024_1289_MOESM6_ESM.xlsx-5_or_more_normal-lusc_normal
Genes (48): ATAD2B RALB UGT1A7 TMED4 ADAMTS12 MAGEA4 ATF5 ARHGEF19 EGFL7 MSN RAD54B PPARD NEDD4L CEACAM5 PHF10 NETO1 ANO8 MFN2 CAPN2 FGR SLC25A13 ADGRB2 COL5A1 ACAP1 PRDM9 SPAG1 MID2 CHPF SVIL PTP4A3 MAST4 CYB5R3 KLHL28 TRIM36 SH3BP4 DQX1 TBC1D14 SCML1 HS2ST1 USP32 COL4A1 COL6A2 CERS3 UBE2E1 SPRY4 DNAJC14 ANAPC7 MMP14

Column: 12276_2024_1289_MOESM6_ESM.xlsx-5_or_more_normal-prad_normal
Genes (39): LRP11 CYB5R3 LNX1 MFN2 P4HTM PLEKHG3 TRA2A AGAP3 BAZ2B EHF YTHDC2 MAGEA2B TMED4 KMT2D PTP4A3 ADAMTS2 ANAPC7 AFG3L2 CAPN1 GOLGA4 LCP2 MID2 ARHGAP1 MAP3K20 GALNTL6 COL1A1 CPNE4 RUSC1 TBC1D14 SLC25A13 DNAJC14 RHOBTB2 PLPP1 CHST10 HTRA3 RGL2 DMTN TEAD3 MMP14

Column: 12276_2024_1289_MOESM6_ESM.xlsx-4_or_less_normal-brca_normal
Genes (34): CPEB2 CDH2 GNAL PSMA7 EFEMP1 SDS CHRNA6 INPP5J PES1 KCNH2 EYS TXNDC16 CTNNB1 NFKB2 TNR ITPKA CTSL TNRC6C IGFBP3 HDAC2 DNAJC2 GAA FURIN ATP2C2 CRABP2 IGSF3 VPS9D1 KCNJ11 PDIA6 PPEF1 ANKMY1 EIF4G3 SNX9 OSBPL6

Column: 12276_2024_1289_MOESM6_ESM.xlsx-4_or_less_normal-coad_normal
Genes (31): LTBP1 ARF3 EMP1 APC2 GPN1 PSMB9 RCC1 OLFM2 KLC3 METAP1 NIPA2 SPAG4 STX4 CPEB4 AVIL KCNAB1 PDIA6 THBS1 WNT7B GPT2 KIF16B RANBP6 TRIM14 ACVR1 PPEF1 ZDHHC12 DNAJB1 ACSS2 PECAM1 ATP5MF-PTCD1 CD82

Column: 12276_2024_1289_MOESM6_ESM.xlsx-4_or_less_normal-hnsc_normal
Genes (24): HDAC5 CBX4 SLC2A14 GNAS ABCC1 TJP1 HSD17B6 HOXB3 STX4 CYP27B1 HECW2 KCTD7 RASGRP3 NETO1 PPEF1 LAMA4 SPOCD1 MAMSTR DNAJB5 CARMIL2 SERPINA9 CREBBP SH3GL1 PDK2

Column: 12276_2024_1289_MOESM6_ESM.xlsx-4_or_less_normal-kirc_normal
Genes (56): SLC16A11 CPEB4 CARMIL2 CLEC1A OLFM2 C1QTNF7 PLOD2 MME ZNF599 ASB5 TMTC3 SEC23B MARVELD2 IGFBP3 MICAL1 VARS2 NUDC SLC39A10 SEL1L ACLY PDE5A OTUD7A RIPOR1 TCHP RASGRP3 ANKRD36B PPM1F BACE1 ZFYVE28 SLC2A3 CREBBP ANKMY1 KMT2D MYO1E GDF15 FABP7 WAS BRD4 CLCN5 DNAH11 IL36R SLC6A13 CNTNAP3 KIF16B THAP12 SDS HOXA3 GPATCH2 LOXL2 TMEM63B CEACAM19 NTN4 ACSS2 SPAG4 STX4 ZMYM6

Column: 12276_2024_1289_MOESM6_ESM.xlsx-4_or_less_normal-lihc_normal
Genes (19): AMY2B LPL ECE2 NEDD4L SI TJP1 EIF4G3 ZBTB32 INPP5J KIF20B APC2 FOXK1 RPS6KA3 GABRB1 PECAM1 PITX1 DNAH8 SLC1A6 RADIL

Column: 12276_2024_1289_MOESM6_ESM.xlsx-4_or_less_normal-luad_normal
Genes (14): FBLN5 MYO5A LTBP1 CDH18 CYP27B1 PITX1 NETO1 CHRNB4 DLL3 ABCA12 GGT6 PPEF1 MTERF3 DNAH8

Column: 12276_2024_1289_MOESM6_ESM.xlsx-4_or_less_normal-lusc_normal
Genes (36): ITPRIP THBS1 KIF1C SLC16A11 HOXB3 PLOD2 IL36RN DNAJC2 GDF15 ATP8B1 SFXN4 AMY2B CD82 CPNE5 ACAP1 MARCHF8 RCC1 SPAG1 APBA2 CPA4 ENTPD3 NETO1 VCAN SH3GL1 GPN1 ARMCX3 DLL3 MTSS1 RCN2 GGT5 NEDD4L SI CTNNB1 CEACAM19 EHBP1L1 MTERF3

Column: 12276_2024_1289_MOESM6_ESM.xlsx-4_or_less_normal-prad_normal
Genes (27): CPNE4 SLC2A3 ZFYVE28 KMT2D OTUD7B FOXN1 SLC39A11 RANBP6 TLR3 UNC5C ZNF862 AFG3L2 ATP8B2 ZDHHC3 HSPD1 RPS6KA3 NACC1 BTN3A1 ARTN ITPRIP RSPRY1 LAMB1 PWP2 CTIF EPHX2 THRB NAALADL2

Column: 12276_2024_1289_MOESM6_ESM.xlsx-4_or_less_normal-stad_normal
Genes (71): LAMA4 B3GNT3 NACC1 ANXA3 DOHH GNAI1 SMAD3 CLCN4 GCAT PHACTR2 APBA2 STAMBP VCP IL1B SPARCL1 SDS EIF4G3 SLAIN2 OSBPL8 FBN2 SEMA7A ACVR1 EHBP1L1 SWT1 ZSCAN5A CD72 TBC1D23 FURIN ENTPD6 ZKSCAN1 SLC37A1 MAP4K3 PDE4B ARF3 ZMYM3 SEL1L FBXO46 MAP3K2 ABHD2 CPNE3 SGTA PDP1 NIPA2 NSDHL VARS2 TRIM39 NUP50 LRRC8D MFAP3 DNAJC2 TXN2 SOCS6 WNT7B MARCHF8 THBS1 TSPAN6 GAA KCNJ8 GNL3 ANKMY1 SERPINH1 SUN2 JADE3 FHIP2B RNF20 LOXL2 THAP12 LPL TCF4 RCC1 PPP1R37

Column: 12276_2024_1289_MOESM6_ESM.xlsx-4_or_less_normal-thca_normal
Genes (70): KCNAB1 SLC6A13 SEL1L KBTBD8 POGK SPSB2 KIAA1958 ARL1 STARD13 ZDHHC17 SUN2 GNL3 NTN4 DEAF1 PIWIL4 CNNM2 NACC1 HSPD1 LPCAT3 MYO1D SPOCD1 SLC39A11 HDAC3 LRRC8E ECE1 TCHP QPCTL CDH6 AMY2B INPP5J IGSF1 OSBP NIPA2 MYCL KIF1C ARMCX3 GPATCH2 MARCHF2 BMP8B TM4SF18 MAP4K4 THBS1 RBP1 MEX3C SERPINH1 GPN3 BMPR1A SEC23B CD82 THAP12 WAS FHIP2B ANKRD27 MTERF3 CBX4 BRD4 EPHX2 PCDHGC3 SLC27A1 EFEMP1 STK36 METAP1 CLSTN3 LOXL2 FURIN KMT2D USP13 PPM1K GNAS CTSF
